Gene lists read by software from the paper's tables and supplementary files (Rummagene). Names were converted to human gene symbols, whatever the organism studied; row order is not kept.

Genes (79): GDA, FNIP2, CRYL1, DHRS7, CUZD1, GGH, ADH4, ALDH1A3, RNASE1, NME6, UPP2, ACOT12, SYCN, SLC22A8, FAM219B, MFSD2A, CHMP1A, SULT1E1, PNPLA3, AIG1, RHBDD1, FCHSD2, CPB1, STAC3, CELA1, ALOX15, GTSE1, GFRA1, CHURC1, SLC46A1, CDKN1A, AMDHD1, PHAF1, SULT1C3, SLC25A47, EEPD1, TNFSF13, PTPRN, PLK3, ADH6, CRELD2, ABCA2, CCDC28B, FRAS1, PRSS2, GPR146, ZG16, MYH14, RANBP10, RAB30, ZNF354A, SLC9A9, PNLIPRP2, INMT, NT5C3B, TTC39C, ASRGL1, RNF186, TEX36, CYP26A1, HSDL2, SULT2A1, HAO2, CTRC, SH3BP1, MPI, ERP27, TNNI2, GIMD1, NAT8, SUSD2, SPSB4, AMY2B, SDF2L1, DMBT1, PRSS3, OR2AT4, SLC7A2, C6
Column: Table_4.xlsx-Sheet1-Unnamed_1
Caption: Click here for additional data file

Genes (179): PTGIS, NR0B2, PCK1, XBP1, GTSE1, DCN, PNLIPRP1, SULF2, MPI, CCDC28B, PTPRN, RAB30, COL1A1, TNFRSF1B, GIMD1, CYP17A1, IGFBP1, PRSS2, RNF186, SUSD2, HIPK3, SLC9A9, TNFSF13, C6, ONECUT1, SYCN, FAM219B, ZNF354A, ALPL, SPSB4, OR2AT4, GFRA1, CPA2, CARD10, SLC25A47, CHMP1A, CRAT, ALOX15, CPB1, CYP2B6, CSAD, SULT2A1, CYP7B1, ZG16, RGS16, PNPLA3, EPHX2, NME6, GP2, ENPP5, CTRB2, ORM1, ACMSD, AMDHD1, ID2, HSDL2, BAMBI, MFSD2A, ADH6, GPT, CELA3B, IGFBP2, SDF2L1, CKM, CELA1, SMURF2, ALDH1A1, CHURC1, KRT19, CDKN1A, TNNI2, FZD1, GPR146, FRAS1, CLPS, NR1I3, CEL, IGFALS, CREB3L1, CA3, CEP131, ACADSB, CELA2A, DES, SLC17A4, ERP27, FABP7, ASRGL1, ADAM15, IRF1, RANBP10, VNN1, TRIB1, SH3BP1, RGMA, CTRL, SULT1E1, KLK1, MYC, GSN, VIM, UPP2, ACTA2, CXCL14, TEX36, CTRC, FNIP2, DIO1, SLC7A2, CPA1, MLXIPL, ABCC3, DHRS7, CD36, PLA2G1B, PFKFB1, ADM2, GCK, PHAF1, GGH, ACAA1, MYH11, SLC22A8, SULT1C3, SRC, NAT8, ALDH1A3, PLK3, KALRN, CTH, PLA2G15, PNLIPRP2, RESP18, IL1R1, AMY2B, PAQR9, MYH14, CYP2C9, EEPD1, GSTA3, TRPM4, ADH4, CCL21, CYP26A1, NT5C3B, FABP5, ABCB11, INMT, NCEH1, CDH1, PRSS3, ACOT12, GDA, AIG1, ALDH3B1, CIDEA, CRYL1, DDAH1, REEP6, ATP2A1, UBD, SPP1, SH3BP4, DMBT1, ABCA2, RHBDD1, HAO2, SLC46A1, IRX2, RNASE1, CUZD1, G6PC1, TTC39C, CCN2, STAC3, INSIG1, CRELD2, FCHSD2, PNLIP
Column: Table_1.xlsx-Sheet1-Unnamed_5
Caption: Click here for additional data file

Genes (101): ABCC3, MYC, PLA2G15, CIDEA, SULT2A1, ACAA1, IRX2, ID2, ALDH1A1, CYP17A1, CCL21, CEP131, FZD1, DES, SRC, ENPP5, NR0B2, MYH11, INSIG1, RGMA, CCN2, ONECUT1, NR1I3, NCEH1, CPA1, SH3BP4, ACMSD, CSAD, CTH, FABP7, HIPK3, CTRB2, CYP2B6, ABCB11, ORM1, IL1R1, RGS16, PFKFB1, GPT, MLXIPL, ACADSB, GCK, XBP1, SPP1, PAQR9, CDH1, SMURF2, CA3, CKM, IRF1, CELA2A, ALPL, CD36, DIO1, GSN, CRAT, CPA2, CYP7B1, IGFBP2, CEL, TNFRSF1B, PNLIPRP1, PTGIS, TRPM4, GP2, GSTA3, KRT19, ADAM15, VIM, ADM2, BAMBI, SLC17A4, CREB3L1, DCN, CYP2C9, ALDH3B1, FABP5, TRIB1, REEP6, IGFALS, EPHX2, PCK1, COL1A1, PNLIP, UBD, G6PC1, KALRN, KLK1, PLA2G1B, CARD10, ACTA2, ATP2A1, IGFBP1, RESP18, SULF2, CTRL, CELA3B, CXCL14, CLPS, DDAH1, VNN1
Column: Table_3.xlsx-Sheet1-Unnamed_1
Caption: Click here for additional data file

Paper: PMC7732450
